Paper: PMC5998130 (part 2 of 3)
Gene lists read by software from the paper's tables and supplementary files (Rummagene). Names were converted to human gene symbols, whatever the organism studied; row order is not kept.

Column: 41467_2018_4619_MOESM12_ESM.xlsx-PDXs-Gene_Name
Caption: across all multiplexed samples with highly reproducible profiles (Supplementary Fig. 8a and Supplementary Data **10**)  Supplementary Data Set 10
Genes (2303): AAMDC AAMP AARS1 AARS2 AARSD1 AASDHPPT ABAT ABCB7 ABCD3 ABCE1 ABCF1 ABCF2 ABCF3 ABHD10 ABHD11 ABHD12 ABI1 ACAA1 ACAA2 ACACA ACAD10 ACAD11 ACAD9 ACADM ACADS ACADSB ACADVL ACAP2 ACAT1 ACAT2 ACBD3 ACBD5 ACIN1 ACLY ACO2 ACOT11 ACOT4 ACOT7 ACOT9 ACOX1 ACOX3 ACP1 ACSF2 ACSL1 ACSL3 ACSS1 ACTA1 ACTN1 ACTN3 ACTN4 ACTR1A ACTR1B ACTR2 ACTR3 ACTRT1 ACY1 ADAM9 ADAR ADCY6 ADISSP ADRM1 ADSL AEBP1 AFG3L2 AGFG1 AGL AGO2 AGPS AGR2 AGR3 AGRN AHCTF1 AHCY AHCYL1 AHNAK AHSA1 AIDA AIFM1 AIMP1 AIMP2 AK2 AK3 AK4 AKAP8L AKAP9 AKR1A1 ALB ALDH16A1 ALDH18A1 ALDH2 ALDH3A2 ALDH4A1 ALDH5A1 ALDH6A1 ALDH7A1 ALDH9A1 ALDOA ALDOC ALYREF AMPD3 ANGPTL2 ANKFY1 ANP32B ANP32E ANXA1 ANXA11 ANXA2 ANXA4 ANXA5 ANXA6 ANXA7 AP1B1 AP1G1 AP1G2 AP1M1 AP1M2 AP1S1 AP1S3 AP2A1 AP2A2 AP2B1 AP2M1 AP2S1 AP3B1 AP3D1 AP4M1 APEX1 API5 APIP APMAP APOC1 APOE APRT ARAF ARAP1 ARCN1 ARF4 ARF5 ARF6 ARFGAP2 ARFGEF1 ARFIP1 ARFIP2 ARGLU1 ARHGAP1 ARHGAP17 ARHGAP30 ARHGAP35 ARHGAP39 ARHGDIA ARHGEF1 ARHGEF2 ARL1 ARL14EPL ARL2 ARL3 ARL6IP5 ARL8A ARL8B ARMC8 ARPC1B ARPC2 ARPC3 ARPC4 ARPC5 ARPC5L ASCC3 ASH2L ASPH ASPN ASPSCR1 ASS1 ATAD3A ATIC ATL2 ATL3 ATP1A1 ATP2A1 ATP2A2 ATP2A3 ATP5F1A ATP5F1B ATP5F1C ATP5F1D ATP5IF1 ATP5ME ATP5PB ATP5PD ATP5PO ATP6V0A1 ATP6V0D1 ATP6V1A ATP6V1B1 ATP6V1B2 ATP6V1C1 ATP6V1D ATP6V1E1 ATP6V1F ATP6V1G1 ATRX ATXN1 ATXN10 ATXN2L AUP1 BAG3 BAG6 BAHCC1 BCAP31 BCAS2 BCAT2 BCKDHA BCKDK BCL2L1 BCLAF1 BECN1 BGN BLOC1S1 BLOC1S5 BLVRA BLVRB BMP1 BMS1 BOLA2 BPHL BRIX1 BRK1 BTF3 BUB3 BUD31 BYSL BZW1 BZW2 C1QBP C1QC C1QTNF3 C1orf167 C2CD5 C3 C4A CA3 CACYBP CAD CALCOCO2 CALD1 CALM1 CALML5 CALR CALU CAMK1 CAMK2D CAND1 CANX CAP1 CAPG CAPN1 CAPN2 CAPN5 CAPNS1 CAPRIN1 CAPS CAPZA1 CAPZB CARHSP1 CARM1 CARS1 CASK CASP14 CASP6 CASQ1 CAT CAV1 CAVIN1 CAVIN3 CBFB CBR4 CBX1 CBX3 CBX5 CC2D1A CCAR2 CCDC124 CCDC22 CCDC30 CCDC47 CCDC6 CCDC80 CCDC86 CCDC93 CCNK CCS CCT2 CCT3 CCT4 CCT5 CCT6A CCT7 CCT8 CD2AP CD44 CD59 CD81 CD9 CD99 CDC26 CDC27 CDC37 CDC42 CDC42BPB CDC42EP4 CDC5L CDC73 CDH1 CDIPT CDK5RAP3 CDR2 CDV3 CENPB CEP131 CETN2 CFL1 CFL2 CGN CHCHD3 CHDH CHERP CHMP2A CHMP3 CHMP4A CHMP4B CHMP6 CHORDC1 CHTOP CILP CIRBP CKAP4 CKAP5 CKB CKMT1A CLASP2 CLIC1 CLIC3 CLIC4 CLINT1 CLIP1 CLIP2 CLMP CLPP CLPX CLTA CLTC CLU CLUH CMAS CMBL CMPK1 CMTR1 CNDP2 CNN1 CNN2 CNN3 CNNM3 CNOT1 CNOT12 CNP COA3 COA4 COASY COG4 COG6 COL12A1 COL14A1 COL16A1 COL18A1 COL1A1 COL1A2 COL2A1 COL3A1 COL4A1 COL4A2 COL5A1 COL5A2 COL5A3 COL6A1 COL6A2 COL6A3 COL7A1 COL8A1 COLGALT1 COMMD5 COMT COPA COPB1 COPB2 COPE COPG1 COPG2 COPS2 COPS4 COPS5 COPS6 COPZ1 COPZ2 COQ7 CORO1A CORO1B CORO1C COX4I1 COX5B COX6C COX7A2 COX7C CP CPA6 CPB2 CPD CPNE1 CPNE3 CPOX CPSF1 CPSF2 CPSF6 CPSF7 CPT1A CPT2 CPXM1 CPXM2 CRABP2 CRAT CREBBP CRIP1 CRIP2 CRKL CRLF1 CRNKL1 CROCC2 CROT CRYZ CS CSDE1 CSE1L CSNK1A1 CSPG4 CSRP1 CSRP2 CST3 CSTF3 CTBP2 CTHRC1 CTNNA1 CTNNB1 CTNNBL1 CTNND1 CTPS1 CTSD CTTN CUL2 CUL3 CUL4A CUL4B CUL5 CUX1 CWC15 CWF19L1 CXCL14 CYB5A CYB5B CYB5R1 CYB5R3 CYCS CYRIB DAAM1 DAB2 DARS1 DARS2 DAZAP1 DBN1 DBNL DBT DCD DCPH1 DCTN1 DCTN2 DCTN3 DCTN4 DCTPP1 DCXR DDB1 DDOST DDR1 DDRGK1 DDX1 DDX17 DDX18 DDX21 DDX23 DDX39A DDX39B DDX3X DDX42 DDX46 DDX47 DDX5 DDX6 DDX60 DECR1 DECR2 DEDD DEF6 DENND2D DERA DERL1 DES DHRS2 DHRS4 DHRS7 DHTKD1 DHX15 DHX16 DHX30 DHX32 DHX37 DHX38 DHX57 DHX9 DIABLO DIAPH1 DIP2B DIS3 DIS3L2 DKC1 DLAT DLD DLG1 DLST DMD DNAAF5 DNAJA1 DNAJA2 DNAJA3 DNAJA4 DNAJB1 DNAJB11 DNAJB2 DNAJC10 DNAJC11 DNAJC13 DNAJC3 DNAJC7 DNAJC8 DNAJC9 DNM1L DNM2 DNMT1 DNPEP DOCK7 DOK1 DPT DPYSL2 DPYSL3 DRG1 DSC2 DSE DSG2 DSP DSTN DTX3L DTYMK DUSP23 DUSP3 DUT DYNC1H1 DYNC1I2 DYNC1LI1 DYNC1LI2 DYNLL1 DYNLL2 ECH1 ECHDC1 ECHDC3 ECHS1 ECI1 ECI2 ECPAS EDC3 EDC4 EDF1 EEA1 EEF1A2 EEF1B2 EEF1D EEF1E1 EEF1G EEF2 EEFSEC EFEMP1 EFEMP2 EFHD1 EFTUD2 EGLN1 EHD1 EHD2 EHD4 EHHADH EIF2AK2 EIF2B1 EIF2B2 EIF2S1 EIF2S2 EIF2S3 EIF3A EIF3B EIF3C EIF3D EIF3E EIF3F EIF3G EIF3H EIF3I EIF3J EIF3K EIF3L EIF3M EIF4A1 EIF4A3 EIF4B EIF4E EIF4G1 EIF4G2 EIF4H EIF5 EIF5A EIF5B EIF6 ELAVL1 ELMO1 ELP1 EMC2 EMD EMILIN1 EMILIN2 EML1 EML2 EML3 EML4 ENAH ENDOD1 ENO1 ENO2 EPB41L5 EPCAM EPHX1 EPPK1 EPRS1 EPS15 EPS15L1 EPS8L1 EPS8L2 ERC1 ERGIC1 ERGIC2 ERGIC3 ERH ERLIN1 ERLIN2 ERMP1 ERO1A ERP29 ERP44 ESR1 ESRP1 ESYT1 ESYT2 ETF1 ETFA ETFB ETHE1 EVL EVPL EWSR1 EXOC1 EXOC2 EXOC4 EXOC5 EXOC6B EXOC7 EXOC8 EZR F13A1 F13B F2 FABP4 FAF1 FAF2 FAHD1 FAM120A FAM162A FAM241A FAM91A1 FARS2 FARSA FARSB FASN FASTKD4 FASTKD5 FAU FBL FBLN1 FBLN2 FBLN5 FBLN7 FBN1 FBN2 FBP1 FCHO2 FCSK FDPS FDXR FECH FEN1 FER FERMT2 FERMT3 FGA FGB FGG FH FHL1 FHL2 FIBIN FKBP10 FKBP15 FKBP1A FKBP3 FKBP4 FKBP5 FLAD1 FLG FLG2 FLII FLNA FLNB FLNC FLOT1 FLOT2 FMOD FMR1 FN1 FN3KRP FNBP1L FOXN1 FSIP1 FTH1 FTSJ3 FUBP1 FUBP3 FUS FXR1 G3BP1 G3BP2 G6PD GABARAPL2 GABPB1 GAL3ST2 GALE GALK1 GALNT7 GANAB GAPDH GAPVD1 GAR1 GART GATD1 GATD3 GATM GC GCA GCDH GCN1 GDI2 GEMIN4 GEMIN5 GET3 GET4 GFM1 GFM2 GFPT1 GFUS GGH GHDC GID8 GIGYF2 GIPC1 GLO1 GLRX3 GLRX5 GLS GLUD1 GLUL GLYR1 GMFB GMPS GNAI2 GNAI3 GNL1 GNPAT GOLGA2 GOLGA3 GOLGA5 GOLGB1 GOLIM4 GOPC GORASP2 GOSR1 GOT2 GPBP1 GPD1L GPD2 GPHRB GPI GPKOW GPS1 GPX3 GPX4 GPX5 GRB2 GRB7 GREB1 GRHPR GRIPAP1 GRPEL1 GRPEL2 GSK3B GSN GSPT1 GSR GSS GSTK1 GSTM3 GSTP1 GTF2A1 GTF2F1 GTF2I GTF3C2 GTF3C3 GTF3C4 GTPBP10 GTPBP4 GTPBP6 GUSB GYS1 H1-0 H1-10 H1-2 H1-3 H1-4 H1-5 H2AX H4C1 HACD3 HADH HADHA HADHB HAGH HAL HARS1 HARS2 HBA1 HDAC1 HDAC2 HDAC6 HDAC7 HDGF HDGFL2 HDHD5 HDLBP HEATR1 HEATR5A HEATR5B HECTD3 HGH1 HGS HIBADH HIBCH HIC2 HID1 HINT1 HINT2 HIP1 HK1 HK2 HLTF HMCN2 HMGB2 HMGCL HMGCS1 HMGN1 HMGN2 HMOX2 HNRNPA0 HNRNPA1 HNRNPA2B1 HNRNPA3 HNRNPAB HNRNPC HNRNPD HNRNPDL HNRNPF HNRNPH1 HNRNPH2 HNRNPH3 HNRNPK HNRNPL HNRNPLL HNRNPM HNRNPR HNRNPU HNRNPUL1 HNRNPUL2 HP HP1BP3 HPCAL1 HPF1 HRG HRNR HSD17B10 HSD17B12 HSD17B4 HSD17B8 HSDL2 HSP90AA1 HSP90AB1 HSP90B1 HSPA14 HSPA1B HSPA2 HSPA4 HSPA5 HSPA8 HSPA9 HSPB1 HSPBP1 HSPD1 HSPE1 HSPG2 HSPH1 HTATSF1 HTRA1 HTRA3 HUWE1 HYI HYOU1 IARS1 IARS2 IBTK IDE IDH1 IDH2 IDH3A IDH3B IDH3G IFI35 IFIT1 IFIT3 IGBP1 IGFBP2 IGFBP3 IGFBP5 IK IKBKB ILF2 ILF3 ILK IMMT IMP4 IMPDH2 INF2 INIP INPP4B INPPL1 INTS1 INTS3 IPO4 IPO5 IPO7 IPO9 IQGAP1 ISCU ISG15 ISOC1 IST1 ISYNA1 ITGA5 ITGA6 ITGAV ITGB1 ITGB4 ITIH2 ITIH4 ITPR3 ITPRID2 IVD JCHAIN JMJD6 JUP KANK1 KANK2 KARS1 KCMF1 KCNAB2 KCTD12 KDM1A KEAP1 KGD4 KHDRBS1 KHSRP KIDINS220 KIF2A KIF3A KIF5B KLC1 KLC2 KNG1 KPNA2 KPNA3 KPNA4 KPNB1 KPRP KRR1 KRT1 KRT10 KRT13 KRT14 KRT16 KRT17 KRT18 KRT19 KRT2 KRT3 KRT33B KRT35 KRT5 KRT6A KRT7 KRT76 KRT78 KRT8 KRT80 KRT82 KRT85 KRT9 KSR1 KTN1 L2HGDH LACTB LACTB2 LAD1 LAMA4 LAMA5 LAMB1 LAMB2 LAMC1 LANCL1 LAP3 LARP1 LARP4 LARS1 LASP1 LCP1 LDAF1 LDHA LDHB LETM1 LGALS1 LGALS3 LGALS3BP LGALS8 LIG3 LIMA1 LIMK2 LIMS1 LLGL2 LMAN1 LMAN2 LMCD1 LMNA LMNB1 LMNB2 LONP1 LONP2 LOXL1 LOXL3 LPP LRBA LRP1 LRPAP1 LRPPRC LRRC15 LRRC17 LRRC47 LRRC59 LSG1 LSM12 LSM14A LSM14B LSS LTBP1 LTBP4 LUC7L LUC7L2 LUC7L3 LUM LYPLA1 LYPLA2 LYRM4 LYRM9 MACF1 MACROH2A1 MACROH2A2 MAD1L1 MAEA MAGED1 MAGED2 MAGT1 MAMDC2 MAN1B1 MAOB MAP1S MAP2K1 MAP2K3 MAP4 MAP4K5 MAP7 MAP7D1 MAPK1 MAPK3 MAPRE1 MARK2 MAT2A MATN2 MATR3 MAVS MBP MCAT MCCC1 MCCC2 MCFD2 MCM2 MCM3 MCM4 MCM5 MCM6 MCM7 MCMBP MCTS1 MDH1 MDH2 ME2 ME3 MECR MED8 METAP1 METAP2 METTL13 METTL17 MFAP1 MFAP5 MFF MFN2 MGA MGP MGST3 MIA3 MIPEP MLEC MLF2 MLYCD MMAB MMP10 MMP2 MMS19 MMUT MOGS MOV10 MPZ MRC1 MRE11 MRI1 MRPL1 MRPL10 MRPL11 MRPL12 MRPL13 MRPL14 MRPL15 MRPL17 MRPL22 MRPL24 MRPL28 MRPL3 MRPL38 MRPL39 MRPL4 MRPL40 MRPL41 MRPL46 MRPL47 MRPL48 MRPL49 MRPL53 MRPL57 MRPL9 MRPS10 MRPS14 MRPS18B MRPS23 MRPS28 MRPS34 MRPS35 MRPS7 MRPS9 MSH2 MSH6 MSI1 MSI2 MSN MSTO1 MT-CO2 MTA2 MTAP MTCH2 MTDH MTHFD1 MTOR MTR MTREX MTX1 MUTYH MVP MX1 MXD4 MXRA5 MYBBP1A MYEF2 MYG1 MYH1 MYH10 MYH11 MYH13 MYH14 MYH4 MYH9 MYL11 MYL6 MYL9 MYLK MYO18A MYO1B MYO1C MYO1D MYO1E MYO1F MYO5A MYO5B MYO6 MYOF NAA10 NAA15 NAA50 NAGK NAMPT NANS NAP1L1 NAP1L4 NAPA NARS1 NAT1 NAT10 NBR1 NCAPG NCBP2 NCEH1 NCKAP1 NCKAP1L NCLN NCOA2 NCOA5 NCSTN NDRG1 NDUFA10 NDUFA12 NDUFA13 NDUFA2 NDUFA5 NDUFA6 NDUFA9 NDUFB10 NDUFB9 NDUFS1 NDUFS2 NDUFS3 NDUFS4 NDUFS7 NDUFS8 NDUFV1 NDUFV2 NEDD4 NEDD4L NEDD8 NEK9 NES NFATC1 NFKB1 NFKB2 NFS1 NHEJ1 NHERF1 NHERF2 NIBAN2 NID1 NID2 NIPSNAP1 NIPSNAP2 NIT2 NKRF NMD3 NME1 NME2 NME3 NMT1 NNT NOC2L NONO NOP2 NOP56 NOP58 NOP9 NOSIP NPEPPS NPLOC4 NPM1 NPRL2 NQO1 NR2F2 NRBP1 NRG3 NSF NSUN2 NSUN4 NT5C2 NT5DC2 NUCB1 NUCB2 NUCLEOLIN NUDC NUDCD1 NUDT16L1 NUDT19 NUDT21 NUMA1 NUP107 NUP133 NUP155 NUP205 NUP210 NUP62 NUP85 NUP93 NUTF2 OAS2 OAS3 OAT OCIAD1 OGDH OGFR OGN OGT OLA1 OLFML3 OPA1 OPLAH OPTN OSBP OSTF1 OTUB1 OTUD6B OXCT1 P3H1 P4HA1 P4HA2 P4HB PA2G4 PABPC1 PABPC4 PABPN1 PACSIN2 PADI2 PAFAH1B1 PAFAH1B2 PAFAH1B3 PAICS PAIP2 PAK1 PAK2 PAK4 PALLD PAPSS1 PAPSS2 PARK7 PARN PARP1 PARP10 PARP9 PARVA PARVB PBXIP1 PC PCBP1 PCBP2 PCK2 PCLO PCM1 PCMT1 PCNA PCOLCE PCYOX1 PCYOX1L PCYT1A PDAP1 PDCD10 PDCD4 PDCD5 PDCD6 PDCD6IP PDCL3 PDE12 PDE4DIP PDHA1 PDHB PDIA3 PDIA4 PDIA6 PDK3 PDLIM1 PDLIM2 PDLIM5 PDLIM7 PDP1 PDS5A PDS5B PDXDC1 PECR PEG10 PES1 PEX11B PEX14 PEX3 PFDN1 PFDN2 PFDN4 PFDN5 PFDN6 PFKL PFKM PFKP PFN1 PGAM1 PGAM5 PGD PGK1 PGM2L1 PGRMC1 PGRMC2 PHB1 PHB2 PHGDH PHYH PI15 PI4KA PICALM PIEZO1 PIK3R4 PIP4K2C PITRM1 PKLR PKM PKN1 PKN2 PKP2 PKP3 PLA1A PLA2R1 PLCB3 PLCE1 PLEC PLEKHF2 PLG PLIN3 PLOD1 PLOD2 PLOD3 PLRG1 PLS3 PML PMM2 PMPCA PMPCB PNKP PNN PNO1 PNPT1 PNRC2 POF1B POLD1 POLD2 POLDIP2 POLDIP3 POLR1C POLR1F POLR2A POLR3E POLRMT PON1 POP7 POPDC1 POR POSTN PPA1 PPA2 PPAN PPARD PPAT PPFIBP1 PPIA PPIB PPIC PPIF PPIH PPIL1 PPL PPM1A PPM1G PPME1 PPP1CA PPP1CC PPP1R12A PPP1R12C PPP2CB PPP2R1A PPP2R2A PPP3CA PPP3R1 PPP5C PPP6C PPP6R3 PRCC PRDX1 PRDX2 PRDX3 PRDX4 PRDX5 PRDX6 PREB PRELP PREP PRKAA1 PRKACA PRKAG1 PRKAR1A PRKAR2A PRKCD PRKCI PRKCSH PRKDC PRMT1 PRMT5 PRORP PRP4K PRPF19 PRPF38A PRPF38B PRPF4 PRPF40A PRPF6 PRPF8 PRPS1 PRPS2 PRPSAP1 PRRC2A PRSS1 PRSS23 PRXL2A PSIP1 PSMA1 PSMA2 PSMA3 PSMA4 PSMA5 PSMA6 PSMA7 PSMB1 PSMB2 PSMB3 PSMB4 PSMB7 PSMC1 PSMC2 PSMC3 PSMC4 PSMC5 PSMC6 PSMD1 PSMD10 PSMD11 PSMD12 PSMD13 PSMD14 PSMD2 PSMD3 PSMD4 PSMD5 PSMD6 PSMD7 PSMD8 PSME1 PSME2 PSME3 PSME3IP1 PSME4 PSMG1 PSPC1 PSTPIP1 PTBP1 PTBP3 PTCD3 PTGES PTGES3 PTGFRN PTK2 PTK6 PTMS PTPN1 PTPN11 PTPN23 PTPN6 PTPRC PTRH1 PUF60 PURA PUS1 PWP2 PXDN PXN PYCR2 PYCR3 PYGB PYGL PYHIN1 QKI RAB10 RAB14 RAB18 RAB1A RAB1B RAB21 RAB25 RAB2A RAB2B RAB35 RAB3D RAB3GAP1 RAB3GAP2 RAB5A RAB5B RAB5C RAB6A RAB6B RAB7A RAB8A RAB8B RAB9A RABEP1 RABGAP1 RACK1 RAD21 RAD23B RAD50 RALA RALB RALY RAN RANBP1 RANGAP1 RAP1GDS1 RARS1 RASA1 RASIP1 RBBP4 RBBP7 RBBP8NL RBM12 RBM12B RBM14 RBM25 RBM39 RBM4 RBM45 RBM47 RBMX RBMXL1 RBP1 RCC1 RCC2 RCN1 RCN2 RCN3 RDX RECQL REEP5 RETREG3 RFC2 RFC3 RFC5 RHOA RHOG RIC8A RIGI RMDN3 RMND5A RNASE4 RNASEH2B RNASEL RNF20 RNF213 RNF31 RNH1 RNPEP RNPS1 RO60 ROCK1 ROCK2 RPA1 RPA3 RPF2 RPIA RPL10 RPL10A RPL11 RPL12 RPL13 RPL13A RPL14 RPL15 RPL17 RPL18 RPL18A RPL19 RPL21 RPL22 RPL22L1 RPL23 RPL23A RPL24 RPL26 RPL26L1 RPL27 RPL27A RPL28 RPL29 RPL3 RPL31 RPL34 RPL35 RPL35A RPL36 RPL36A RPL38 RPL4 RPL5 RPL6 RPL7 RPL7A RPL8 RPL9 RPLP0 RPLP1 RPLP2 RPN1 RPN2 RPRD1B RPS10 RPS11 RPS12 RPS13 RPS14 RPS15 RPS15A RPS16 RPS17 RPS18 RPS19 RPS2 RPS20 RPS23 RPS24 RPS25 RPS26 RPS27L RPS28 RPS3 RPS3A RPS4X RPS5 RPS6 RPS7 RPS8 RPS9 RPSA RRAS RRBP1 RRM1 RRP12 RRS1 RSF1 RSL1D1 RSU1 RTCB RTF1 RTN3 RTN4 RTRAF RUVBL1 RUVBL2 RWDD2A S100A10 S100A11 S100A13 S100A14 S100A16 S100A4 S100A6 S100A9 SACK1H SACM1L SAFB2 SAMD3 SAMD9 SAMHD1 SAMM50 SAP18 SAR1A SARDH SARNP SARS2 SART1 SBDS SBSN SCAMP3 SCCPDH SCP2 SCRIB SCYL1 SCYL2 SCYL3 SDHA SDHB SEC13 SEC16A SEC22B SEC23A SEC23B SEC23IP SEC24A SEC24B SEC24C SEC24D SEC31A SEC61A1 SELENBP1 SELENOH SERBP1 SERF2 SERPINA5 SERPINB6 SERPINE1 SERPINE2 SERPINF1 SERPINF2 SERPINH1 SET SF1 SF3A1 SF3A2 SF3A3 SF3B1 SF3B2 SF3B3 SF3B4 SF3B5 SFN SFPQ SFXN3 SH3BP1 SH3GL1 SH3GLB1 SH3GLB2 SH3PXD2B SHC1 SHMT2 SHROOM4 SHTN1 SIRT3 SKP1 SLC12A2 SLC12A7 SLC25A1 SLC25A10 SLC25A12 SLC25A13 SLC25A22 SLC25A24 SLC25A3 SLC25A5 SLC25A6 SLC2A1 SLC39A7 SLC3A2 SLIRP SLK SMARCA4 SMARCA5 SMARCB1 SMARCE1 SMC1A SMC2 SMC3 SMC4 SMG8 SMS SMU1 SND1 SNRNP200 SNRNP40 SNRNP70 SNRPB2 SNRPD1 SNRPD2 SNRPD3 SNRPE SNRPF SNTB2 SNW1 SNX1 SNX12 SNX2 SNX27 SNX3 SNX4 SNX5 SNX6 SNX8 SNX9 SOD2 SORBS1 SORBS2 SORD SORL1 SPAG9 SPATS2L SPCS2 SPECC1 SPICE1 SPON1 SPR SPRYD7 SPTAN1 SPTBN1 SPTBN2 SPTLC1 SQOR SQSTM1 SRCAP SRCIN1 SRI SRP14 SRP54 SRP68 SRP72 SRP9 SRPK2 SRPRA SRPX SRPX2 SRRT SRSF1 SRSF10 SRSF2 SRSF3 SRSF4 SRSF6 SRSF7 SRSF9 SSB SSBP1 SSC5D SSH3 SSR1 SSR3 SSRP1 STARD10 STAT1 STAT3 STAT6 STAU1 STIM1 STIP1 STK26 STK32C STMN1 STOM STOML2 STRAP STRN4 STT3A STT3B STUB1 STX5 STX6 STXBP2 STXBP3 SUB1 SUCLA2 SUCLG1 SUCLG2 SUMF2 SUPT16H SUPV3L1 SWAP70 SYNCRIP SYNE2 SYNJ2BP SYNM SYVN1 TACC1 TACSTD2 TAF15 TAGLN TAGLN2 TALDO1 TAOK1 TAOK3 TARDBP TARS1 TARS2 TAX1BP1 TBC1D10B TBC1D9B TBCA TBCB TBCC TBCD TBCE TBL3 TCAF1 TCEA1 TCEAL4 TCERG1 TCHH TCOF1 TCP1 TES TFAM TFAP2D TFB2M TFG TFPT TFRC TGFB1I1 TGFBI TGFBRAP1 TGM2 THBS1 THBS2 THBS4 THOC6 THRAP3 THSD4 TIAL1 TIMM44 TIMP2 TINAGL1 TJP2 TJP3 TK1 TKFC TKT TLN1 TLN2 TM9SF3 TM9SF4 TMA7 TMBIM6 TMCO1 TMED10 TMED2 TMED4 TMED5 TMED7 TMED9 TMEM109 TMEM165 TMEM43 TMOD3 TMPO TMX1 TMX3 TNC TNIP1 TNNC2 TNNT3 TNPO1 TNS1 TNXB TOMM20 TOMM34 TOMM70 TOP1 TOP2A TOP2B TOR1AIP1 TP53BP1 TPD52L2 TPI1 TPM1 TPM2 TPM3 TPM4 TPP1 TPPP3 TPR TRA2B TRADD TRAP1 TRAPPC3 TRAPPC8 TRIM11 TRIM25 TRIM26 TRIM28 TRIM3 TRIM56 TRIP11 TRIP12 TRIP6 TRMT10C TRMT112 TRMT1L TRPA1 TSFM TSG101 TSLIG3A TSLIG3B TSN TST TUBA1C TUBA4A TUBA8 TUBB TUBB2A TUBB3 TUBB4A TUBB4B TUBB6 TUBGCP3 TUFM TXLNA TXLNG TXN TXNL1 TXNRD1 TYMP TYSND1 U2AF1 U2AF2 U2SURP UAP1 UAP1L1 UBA1 UBA6 UBAP2L UBE2I UBE2K UBE2L3 UBE2L6 UBE2M UBE2N UBE3A UBL4A UBR4 UBR5 UBTF UBXN1 UCHL5 UFD1 UFL1 UGDH UGGT1 UGP2 UMPS UNC45A UPF1 UPF2 UQCRB UQCRC1 UQCRC2 UQCRFS1 USO1 USP14 USP15 USP39 USP4 USP5 USP7 USP9X UTP11 UTP6 UTRN VAC14 VAMP8 VANGL1 VAPA VAPB VARS1 VASP VAT1 VBP1 VCAN VCL VCP VDAC1 VDAC2 VIM VIPAS39 VPS13C VPS16 VPS18 VPS25 VPS26A VPS28 VPS29 VPS33A VPS35 VPS39 VPS45 VPS4A VPS4B VPS50 VPS52 VWA1 VWA8 WARS1 WASF2 WASHC4 WBP11 WDFY4 WDHD1 WDR1 WDR18 WDR26 WDR33 WDR37 WDR6 WRNIP1 XDH XPNPEP3 XPO1 XPO5 XRCC1 XRCC5 XRCC6 XRN2 YARS1 YARS2 YBX1 YKT6 YLPM1 YTHDC1 YTHDC2 YTHDF1 YWHAB YWHAE YWHAG YWHAH YWHAQ YWHAZ ZC2HC1A ZC3H15 ZC3HAV1L ZNF185 ZNF207 ZNF512 ZNFX1 ZW10 ZYG11A

Column: 41467_2018_4619_MOESM7_ESM.xlsx-specificity_NCOA3-Gene_Name
Caption: protein and NCOA3 (SRC-3); two well-characterised co-activators of nuclear receptors31. We identified 1437 and 113**5**  Supplementary Data Set 5
Genes (1122): A2M AARS1 ABCE1 ABCF1 ACIN1 ACP1 ACTN1 ACTN4 ACTR2 ACTR3 ADAR ADNP AGAP6 AGO2 AGR2 AHCY AHNAK AHSA1 AKAP17A AKAP8 AKAP8L AKR1C2 ALB ALDH16A1 ALDH18A1 ALDOA ALKBH5 ALYREF ANP32B ANXA2 ANXA7 AP1B1 AP1G1 AP1S1 AP2B1 AP2M1 AP2S1 APEX1 API5 AQR ARCN1 ARF5 ARG1 ARGLU1 ARID1A ARID1B ARID2 ARL6IP4 ARPC1A ARPC2 ARPC3 ARPC4 ASH2L ATAD2 ATP1A1 ATP5F1A ATXN2L AZGP1 BAG3 BANF1 BBS7 BCAP31 BCAS2 BCL9L BCLAF1 BID BLMH BLVRB BMS1 BOLA2 BPTF BRIX1 BTF3 BUB3 BUD23 BUD31 BZW1 C11orf98 C19orf53 C1QC C1S C1orf35 C3 C3orf38 C4A CA2 CAAP1 CACTIN CACYBP CAD CAND1 CAP1 CAPRIN1 CAPZA1 CAPZB CARD10 CARM1 CASP14 CAT CBFB CBX1 CBX3 CBX5 CCAR1 CCAR2 CCDC12 CCDC30 CCDC47 CCDC86 CCNL1 CCT2 CCT3 CCT4 CCT5 CCT6A CCT7 CCT8 CD5L CDC37 CDC40 CDC42 CDC5L CDH22 CDK1 CDSN CELF1 CENPC CETN2 CFL1 CHCHD3 CHD4 CHERP CHLSN CHMP1A CHTOP CIAO1 CIRBP CKAP4 CKAP5 CLIC1 CLINT1 CLK3 CLP1 CLTA CLTC CNOT12 CNOT3 COIL COL1A1 COL1A2 COPA COPB1 COPB2 COPE COPG1 COPG2 CORO1B CPNE3 CPSF1 CPSF6 CPSF7 CRABP2 CREBBP CRIP2 CRNKL1 CROCC CS CSDE1 CSE1L CSRP1 CSTA CSTF1 CSTF3 CTBP1 CTCF CTDSPL2 CTNNA1 CTNNB1 CTNND1 CTTN CWC15 CWC22 CWF19L1 DAP DARS1 DAZAP1 DBN1 DCAF7 DCD DCTN1 DCXR DDB1 DDOST DDX1 DDX17 DDX18 DDX21 DDX23 DDX24 DDX39A DDX39B DDX3X DDX41 DDX42 DDX46 DDX5 DDX50 DDX52 DDX54 DDX6 DEK DHX15 DHX16 DHX38 DHX40 DHX8 DHX9 DKC1 DNAAF5 DNAJA1 DNAJA2 DNAJA3 DNAJB1 DNAJC8 DNAJC9 DNM2 DNMT3B DRG2 DSC1 DSC3 DSG1 DSP DYNC1H1 DYNLL1 EBNA1BP2 ECHS1 EDC3 EDC4 EDF1 EEF1A2 EEF1B2 EEF1D EEF1G EEF2 EFTUD2 EHMT1 EIF2AK2 EIF2S1 EIF2S2 EIF3A EIF3B EIF3D EIF3E EIF3F EIF3G EIF3I EIF3L EIF4A1 EIF4A3 EIF4B EIF4E2 EIF4G1 EIF4G2 EIF4H EIF5 EIF5A ELAVL1 EMD EMG1 ENO1 EP300 EPB41L1 EPPK1 EPRS1 ERH ERP44 ESD ESR1 ESRP1 ESRP2 ESYT1 ETFB EVPL EWSR1 EXOSC10 EXOSC2 EXOSC5 EXOSC6 EZR FAM120A FAM50A FARSA FARSB FASN FAU FBL FBLN5 FBP1 FBXO21 FEN1 FHDC1 FKBP15 FKBP3 FKBP4 FKBP5 FLAD1 FLG FLG2 FLNA FLNB FMR1 FOXA1 FTSJ3 FUBP1 FUBP3 FUS FXR1 FYTTD1 G3BP1 G3BP2 G6PD GAK GANAB GAPDH GAR1 GATA3 GATAD2B GCN1 GDI2 GFPT1 GGPS1 GLRX3 GNL3 GOLGA2 GOLGB1 GPKOW GRB2 GREB1 GRHL2 GRSF1 GRWD1 GSDMA GSN GTF2I GTF3C1 GTF3C4 GTPBP4 H1-0 H1-10 H1-2 H1-3 H1-4 H1-5 H2AX H2BC26 H3-3A H4C1 HAL HAT1 HCFC1 HDAC1 HDAC2 HDGF HDGFL2 HDLBP HEATR1 HEATR6 HEXIM1 HIPK1 HK1 HMCES HMGB1 HMGB2 HMGB3 HMGN1 HMGN2 HMGN4 HNRNPA0 HNRNPA1 HNRNPA2B1 HNRNPA3 HNRNPAB HNRNPC HNRNPD HNRNPDL HNRNPF HNRNPH1 HNRNPH2 HNRNPH3 HNRNPK HNRNPL HNRNPLL HNRNPM HNRNPR HNRNPU HNRNPUL1 HNRNPUL2 HP1BP3 HRG HRNR HSD17B4 HSP90AA1 HSP90AB1 HSPA1B HSPA5 HSPA8 HSPA9 HSPB1 HSPD1 HSPH1 HTATSF1 HYDIN IARS1 IBTK IDH1 IGFALS IGLL5 ILF2 ILF3 IMMT IMP4 INF2 IPO5 IQGAP1 IRF2BP2 IRF2BPL ISCU ISYNA1 ITPR3 ITPRID2 JUP KARS1 KHDRBS1 KHSRP KIDINS220 KIF16B KIF23 KIF2C KIF4A KPNA2 KPNA4 KPNB1 KPRP KRR1 KRT1 KRT10 KRT13 KRT14 KRT16 KRT17 KRT18 KRT19 KRT2 KRT31 KRT33A KRT33B KRT34 KRT5 KRT6A KRT6B KRT77 KRT78 KRT8 KRT80 KRT82 KRT85 KRT9 LAD1 LARP1 LARP4 LAS1L LASP1 LBR LDB1 LDHA LENG8 LGALS1 LGALS3 LGALS7 LIAT1 LIG3 LLGL2 LMNA LMNB1 LMNB2 LMX1B LPCAT1 LRPPRC LRRC59 LSM14B LSM4 LSM6 LUC7L LUC7L2 LUC7L3 LYAR LYPLA2 LYZ MACROH2A1 MACROH2A2 MAD1L1 MAD2L1 MAML1 MAP4 MATR3 MAU2 MCM2 MCM3 MCM5 MCM6 MCM7 MCMBP MDH2 METAP1 METTL14 MFAP1 MFAP4 MICALL2 MKI67 MLF2 MNAT1 MORC2 MOV10 MPG MRTO4 MSH2 MSH6 MTA1 MTA2 MTHFD1 MTPN MTREX MYBBP1A MYEF2 MYH14 MYH9 MYL6 MYO5C MYOF NAA15 NAA50 NACC1 NAP1L1 NARS1 NAT10 NCAPG NCBP1 NCBP3 NCCRP1 NCKAP1 NCOA3 NCOA5 NCOR1 NCOR2 NEBL NEDD8 NEFL NFIC NHERF1 NKAP NKRF NMD3 NME1 NOC2L NOL11 NOL9 NOLC1 NOM1 NONO NOP16 NOP2 NOP53 NOP56 NOP58 NOSIP NPM1 NQO1 NR2F2 NSUN2 NUCKS1 NUCLEOLIN NUDT16L1 NUDT21 NUMA1 NUP107 NUP133 NUP153 NUP155 NUP160 NUP205 NUP210 NUP50 NUP93 NUP98 NXF1 OGT P4HB PA2G4 PABPC1 PABPN1 PAICS PAPOLA PAPSS1 PARK7 PARP1 PCBP1 PCBP2 PCF11 PCMT1 PCNA PCNP PDAP1 PDCD11 PDCD6 PDCD6IP PDHX PDIA4 PDIA6 PDLIM7 PDS5B PDXDC1 PEBP1 PELP1 PES1 PFDN2 PFDN4 PFDN5 PFKP PFN1 PGAM5 PGD PGK1 PHF5A PHGDH PHPT1 PI4KA PIEZO1 PIN4 PIP PIP4K2C PKM PKP3 PLEC PLRG1 PNISR PNN POF1B POGZ POLDIP3 POLR3C PPHLN1 PPIA PPIG PPIH PPIL1 PPIL3 PPIL4 PPL PPM1G PPP1CA PPP1R10 PPP1R12A PPP2R1A PPWD1 PQBP1 PRDX1 PRDX2 PRDX6 PREX1 PRKACA PRKDC PRKRIP1 PRMT1 PRMT5 PRP4K PRPF19 PRPF3 PRPF31 PRPF38B PRPF4 PRPF40A PRPF6 PRPF8 PSIP1 PSMA1 PSMA2 PSMA4 PSMA5 PSMC1 PSMC2 PSMC5 PSMD11 PSMD12 PSMD2 PSMD3 PSMD5 PSMD6 PSMD9 PSME1 PSME3 PSPC1 PTBP1 PTBP3 PTGES3 PTMA PTPA PTPN23 PUF60 PUM2 PUM3 PWP2 PXN PYCR1 PYCR2 QKI RAB10 RAB18 RAB21 RAB2A RABGAP1L RACK1 RAD23B RAD50 RAE1 RALY RAN RANBP1 RANGAP1 RARA RARS1 RAVER1 RBBP5 RBBP6 RBBP7 RBM10 RBM12 RBM12B RBM14 RBM15 RBM15B RBM17 RBM22 RBM25 RBM26 RBM27 RBM28 RBM3 RBM33 RBM39 RBM4 RBM45 RBM47 RBM8A RBMX RBMX2 RBPMS RCC1 RCC2 RDX RECQL RECQL5 RNASE7 RNF20 RNF40 RNH1 RNPS1 RPA1 RPF2 RPL10 RPL10A RPL11 RPL12 RPL13 RPL13A RPL14 RPL15 RPL17 RPL18 RPL18A RPL19 RPL21 RPL22 RPL22L1 RPL23 RPL23A RPL24 RPL26 RPL26L1 RPL27 RPL27A RPL28 RPL29 RPL3 RPL30 RPL31 RPL32 RPL34 RPL35 RPL35A RPL36 RPL36A RPL36AL RPL37 RPL37A RPL38 RPL4 RPL5 RPL6 RPL7 RPL7A RPL7L1 RPL8 RPL9 RPLP0 RPLP1 RPN1 RPN2 RPS10 RPS11 RPS12 RPS13 RPS14 RPS15 RPS15A RPS16 RPS17 RPS18 RPS19 RPS2 RPS20 RPS21 RPS23 RPS24 RPS25 RPS26 RPS27 RPS27A RPS28 RPS3 RPS3A RPS4X RPS5 RPS6 RPS7 RPS8 RPS9 RPSA RRBP1 RRP1 RRP15 RRP1B RRP9 RRS1 RSL1D1 RSRC2 RTCB RTF2 RTRAF RUVBL1 RUVBL2 RXRA S100A10 S100A11 S100A16 S100A7 S100A9 S100P SACK1B SAFB SAFB2 SAP18 SAP30BP SARNP SART1 SART3 SBDS SBSN SCRIB SDHA SEC13 SEC16A SEC22B SEC23A SEC23B SEC24C SEC31A SEMG1 SEMG2 SENP1 SENP3 SERBP1 SERPINA12 SERPINB12 SET SF1 SF3A1 SF3A2 SF3A3 SF3B1 SF3B2 SF3B3 SF3B4 SF3B5 SF3B6 SFN SFPQ SH3BGRL SH3BP5 SHMT2 SLITRK2 SLTM SMARCA2 SMARCA4 SMARCA5 SMARCB1 SMARCC2 SMARCD2 SMARCE1 SMC1A SMC3 SMU1 SND1 SNRNP200 SNRNP40 SNRNP70 SNRPA SNRPA1 SNRPB2 SNRPD1 SNRPD2 SNRPD3 SNRPE SNRPF SNU13 SNW1 SNX27 SON SORD SOX13 SPCS2 SPECC1 SPEN SPIN1 SPTAN1 SREK1 SREK1IP1 SRP14 SRP72 SRPK1 SRPK2 SRRM1 SRRM2 SRRT SRSF1 SRSF10 SRSF11 SRSF2 SRSF3 SRSF4 SRSF5 SRSF6 SRSF7 SRSF9 SS18 SSB SSBP1 SSBP3 SSBP4 SSR4 SSRP1 STARD10 STAU1 STAU2 STIP1 STOM STRBP SUB1 SUGP1 SUGP2 SUMO1 SUMO4 SUPT16H SUPT5H SYMPK SYNCRIP TAF15 TAGLN2 TAOK1 TARDBP TARS1 TASOR2 TBCB TBL1X TBL1XR1 TCEA1 TCERG1 TCOF1 TCP1 TES TET2 TEX10 TFAP2C TFRC TGM3 TGOLN2 THOC2 THRAP3 TIA1 TIAL1 TJP1 TJP3 TKT TLK2 TMA16 TMED10 TMEM214 TMPO TNPO1 TNPO3 TOP1 TOP2B TPI1 TPM3 TPM4 TPR TPRN TRA2A TRA2B TRIM24 TRIM25 TRIM28 TRIM33 TRIM56 TRIP12 TRIP6 TRIR TRMT112 TRPS1 TRRAP TSLIG2 TSLIG3A TSLIG3B TSR1 TUBB TUBB3 TUBB4B TUFM TXLNA TXLNG TXN TXNL4A U2AF1 U2AF2 U2SURP UBA1 UBAP2L UBE2I UBE2M UBTF UFD1 UGDH UHRF1 UNC45A UPF1 USP5 USP7 UTP14A VARS1 VASP VBP1 VCP VLDLR VPS72 WBP11 WDHD1 WDR1 WDR18 WDR33 WDR36 WDR46 WDR82 WTAP XAB2 XPO1 XPO5 XPOT XRCC5 XRCC6 XRN2 YBX1 YBX2 YLPM1 YTHDC1 YWHAB YWHAE YWHAG YWHAH YWHAQ YWHAZ ZC3H11A ZC3H13 ZC3H14 ZC3H18 ZC3H3 ZC3H4 ZC3HC1 ZCCHC8 ZFC3H1 ZFR ZGPAT ZMAT2 ZMIZ1 ZMYM2 ZNF207 ZNF326 ZNF512B ZNF598 ZNF627 ZNF638 ZNF687 ZNF706 ZYX
